Paper: PMC4485866
Source: Rummagene, which extracts columns of genes from supplementary tables. Genes are given as human symbols even where the study used another organism, and not in the table's order.

Column: 12864_2015_Article_1614.nxml--Gene_Symbol
Caption: 10−4; Fig. 1a. Significant proportion of SNPs (110 of 140: 78.6 %) clustered in ~**2**  Summary of genes with SNPs significantly associated (p < 0.00001) with triptolide cytotoxicty in HapMAP LCLsCFLARFAM126BPPIL3ZNF532NDUFB3NIF3L1ORC2CLK1CSMD1FNDC3BMTUS2TP53BP2
Genes (12): HYCC2, CLK1, NDUFB3, PPIL3, NIF3L1, ZNF532, CFLAR, TP53BP2, CSMD1, ORC2, MTUS2, FNDC3B
